Source: Rummagene, which extracts columns of genes from supplementary tables. Genes are given as human symbols even where the study used another organism, and not in the table's order.

Genes (22): CCR7 CD14 CD19 CD2 CD3D CD3E CD68 CD79A CD80 CD8A CD8B CEACAM8 IL10 IL6 IRF5 KIR2DL1 KIR2DL3 KIR2DL4 LAG3 MRC1 MS4A4A VSIG4
Column: KBIE_12_1996513.nxml--Unnamed_1
Caption: and vital gene markers for immune cells were also evaluated using the TIMER database (**Table 4**)  Correlations between LATS2 expression and marker genes for tumor-infiltrating immune cells using the TIMER databaseGene markersCD8ACD8BPTPRCCD3DCD3ECD2CD19CD79ACD14CD115 (CSF1R)CD68IL10INOS (NOS2)CD80IRF5IL6CD64 (FCGR1A)CD206VSIG4MS4A4ACD66bCCR7KIR2DL1KIR2DL3KIR2DL4KIR3DL1KIR3DL2BDCA-1 (CD1C)BDCA-3 (THBD)BDCA-4 (NRP1)IL3RASTAT4STAT1T-bet (TBX21)GATA3STAT6IL13IL21BCL6STAT3IL17AFOXP3CD25PD-1 (PDCD1)CTLA4LAG3

Paper: PMC8810027
